Paper: PMC2795036
Gene lists read by software from the paper's tables and supplementary files (Rummagene). Names were converted to human gene symbols, whatever the organism studied; row order is not kept.

Column: v1.xml-Table_3-Symbol
Genes (18): NCAPG CEP55 TPX2 ORC1 MELK CCNA2 KIF23 TOP2A CDCA2 ATAD2 AURKA HJURP PLK4 CDCA5 CCNB2 DTL KIF15 TTK
